Paper: PMC6789489
Source: Rummagene, which extracts columns of genes from supplementary tables. Genes are given as human symbols even where the study used another organism, and not in the table's order.

Column: pharmaceuticals-12-00130.nxml--Participation_in_GBM
Genes (5): PDE10A, PDE1C, PDE2A, PDE7B, PDE8A
